Paper: PMC10951355 (part 1 of 3)
Source: Rummagene, which extracts columns of genes from supplementary tables. Genes are given as human symbols even where the study used another organism, and not in the table's order.

Column: 41467_2024_46524_MOESM16_ESM.xlsx-Fig_3-Unnamed_30
Genes (1328): ELMO2 S100A2 NINJ1 SOBP CLMP SUPT20H SF3B3 REPIN1 UBE2G1 CDV3 HOXC8 SEC16A ATP5MG ARHGAP22 SLC25A43 MPDU1 FMNL3 TENT5A S100A8 CHTOP DACT3 SRPRA DDIT4 FLVCR2 COL6A2 JAK3 TMEM190 ETV4 HOXA9 TARDBP KBTBD4 APBB3 CAMKK1 CD44 SNX17 CLINT1 GSPT1 TP53 ZBTB7C TSKU FOXC2 SLC35A4 SMAD2 NR1D2 GADD45B GLRX5 SNTA1 SPRED2 TENT5B FAM120AOS UBTD2 GABARAP PTMA TNFAIP8 SLC5A3 FUT7 DDX50 HSPA8 RTN4RL2 NSMCE4A HOXA2 LDLRAP1 AKAP1 TUBA4B CPLX3 AGK NXPH4 ZMYND10 UROD MRPS18A SNN CNOT8 TINF2 AGPAT1 FKBP5 CDCA4 MN1 ALDH3A1 NOS3 CRIPT SSNA1 ATP5PO PCBP1 RCOR2 ZFP36L1 RNF208 CCNYL1 CALM2 ENTPD2 ETV1 RANBP3L FBXL5 INSIG1 LMX1B TM4SF4 UACA SIX3 PAIP2 MMS19 C19orf53 PUSL1 FBXW5 PUS1 NAIF1 TFAP4 SMCO1 CDON SPAG7 GIPC3 KIAA1671 S100A5 PRR7 KRT5 MFAP2 AIMP1 SLC47A2 CYP46A1 EEIG1 USP46 DOK7 MREG EME2 ATP8B1 LRIG3 DUSP5 CTRB1 ZBTB42 RAB3D MICA SMIM29 SNRPA SH3RF3 ZDHHC19 PPP1R3C WRAP53 FANCD2OS TSSK6 B9D1 SSBP4 ARMC7 SHB C21orf58 TMED7 NFAM1 ENO3 FOXO3 ITPRIPL2 COXFA4L2 GPT STK16 NDUFB7 PTRH1 SURF2 SPEF1 UBB FLOT1 ARRDC5 CAVIN3 LRPPRC NLGN2 ITGA5 PHYHD1 IRF7 GMPR2 PFKL RFC2 PEX10 CENPB YWHAZ SNORC RGMA SEC61B BIN1 RNF112 TRAF1 GABRP FOXP4 RTN4R TNFRSF21 RIMS4 OR5A2 COG4 ABCC2 ALDH9A1 RRN3 NOL8 DAPK1 TPRG1L ACP2 MAPKAPK2 MRPL22 COL5A1 PLSCR3 NEDD8-MDP1 NRP1 KRT8 CD68 COL27A1 IPPK SPARC ACTR5 HOXA4 GPSM1 FSCN1 ZNF516 IL1RAP COMMD5 TMEM51 TMEM141 SPON2 ATF7IP FAM32A MRC2 PHETA1 CALM1 PHLPP1 MLX MXD3 PGF DECR2 ZBTB34 VAV3 TUBA4A LINGO1 CUX1 FABP6 DLX1 TCIRG1 RCOR3 CYP1B1 CREM SC5D UBALD1 TNK2 KIF1C CDC26 ANAPC11 MRPL4 SWSAP1 SLC7A8 ANXA11 CENPP ADGRE5 SLC38A2 PHF2 C2CD2L SH3GLB2 RNF224 ATP6V0E1 FAHD2A EIF2B2 CETN1 TNFRSF1B PFKFB3 CBLC EMC3 ZGPAT SVEP1 PHRF1 FDX2 LCNL1 RAVER1 ANAPC16 IGF2R PANK3 RAN IL17REL ARHGAP9 HRCT1 SNAPIN PDGFRA REXO1 C11orf65 SPACDR ZBTB43 MORN5 PRPF18 DOLK TRDMT1 TNXB ZFHX3 RPL37 EIF4A1 RTN4 CDC42SE2 NAV1 S100A1 TENM3 STAT6 S100A13 BCL9L MIGA2 C9orf43 MARK2 CISH EML6 EMC8 CLIP2 NFIL3 ACTB PLA2G6 ENTPD8 CLPB SLC35F6 HOXA1 CAMK2B USP42 MORN1 FTCDNL1 MTA3 RASAL2 FAM43A CHRNB1 SOX15 SCARB1 RABL6 RNF183 WDR5 C3 HECTD3 LRWD1 ARHGAP29 ARHGAP18 YJEFN3 ADPRHL1 MED22 ARRDC1 KHK DVL1 REX1BD CPTP TIGD5 VIM RPL35 MFN2 STK10 EPS8 NPDC1 CENPA HNRNPM XPO4 TMEM268 UBTD1 SLC8A1 ADM PIGF RMI2 LRRC75B ARL4C NUP85 LRRC37A MSL1 HSPBAP1 ZBTB46 ZSWIM4 RPL18A MTMR12 CREB3L1 POP4 PANK2 LMAN1L PTP4A3 NBPF1 FURIN GPX3 SNED1 MFGE8 CYSRT1 RHOD TBC1D2 TMEM186 GIP DND1 LYL1 FBRSL1 F2RL3 ICAM5 PTCD3 PGPEP1 TMED7-TICAM2 PFN3 HS3ST6 SH3BGRL3 TSPAN16 POLR1A MEGF9 CHI3L1 PDCD4 CLEC16A SNRPD3 FOSL2 AGER MAML3 ANAPC7 TNFSF8 ATRAID MRPL36 MAPK8IP3 NPM1 EP400 HASPIN CIDEB TBXA2R HBEGF ST6GAL1 SRMS KMT5C XXYLT1 TEX19 TERF1 DDX54 PTPRE ERCC5 NFIC B3GNT5 STARD3 SYNJ2 STKLD1 AFAP1 SIX5 FKBP8 GUCD1 AQP3 EGFL8 DUSP2 JRK CLEC7A METTL21A HMG20A PPP1CB TMEM175 FOLR1 FBP1 MED24 TRIP6 ZNF414 TTC1 CCDC137 GSK3B PDHX MMP17 FAAP20 FEM1A HSPB7 DHX8 SPACA9 S100A4 ZNF683 VPS11 PTPDC1 ARMC2 PPP1R21 MRGBP EIF3B ERCC6L2 BRAP GRIN2A ERCC4 LPXN RCOR1 SRGAP3 TTLL5 TMEM221 MAP7D1 ITPK1 CLHC1 NR3C1 SLC2A5 FUBP3 UBXN7 IGF1R KCNK5 SKI INPPL1 MSH2 PEPD HYOU1 PPARD QRFP ST6GALNAC4 UPK2 ERICH4 RFT1 CLTB FAM120A PPP2R1B YAP1 SIK1 SYT7 PPCDC HOPX WHRN OGFR TECR GBA2 CAMTA2 RSPH6A FANCE TINCR SIK2 CCDC159 THADA PLIN3 RMI1 RIPOR3 ZNF385A ZNF706 HGFAC NDUFA13 ECE1 SLC7A6 STOML2 EEF1D MRRF SVIL NRM TNFSF15 IFITM10 CSK HINFP COPS8 EXOSC2 ADRA1B SURF1 MLANA MKI67 PLEKHF1 TRABD2A CRAT C3orf18 CLASP1 WASF2 MPI SLC22A4 ADH1B NFE2L3 STC2 RNF212B CRIM1 ANPEP ZCCHC24 EIF2B3 AMPD3 DTX4 PBX3 ST3GAL6 BRD8 IER2 FCHO1 ZMAT2 TMEM184B PTPN12 LYRM7 TSEN2 PLB1 CYB561D2 OGN STX10 INKA1 ARCN1 LARP1 PKNOX2 CRB3 RER1 DBNL SCFD2 PDGFRB UAP1L1 PTCH1 AK4 SLC35G6 CBL RASGEF1C FANCD2 XTBD1 IL16 IFI30 UBA52 IRX3 BCL2L11 CLK4 MAPK9 CCDC80 PRPF4 POLR2J2 RMND5B ZBTB17 AGFG1 MRPS6 CTBP1 DPM2 FBP2 SLC2A3 VCL CDKL3 KRT18 EFCAB9 CD70 MMP24OS EYA1 VAV2 EFHD2 INTS11 RPL10A SAPCD2 CXXC5 PPT2 MXRA8 ZNF7 CNPPD1 COX5A ITPRIP SYNPO IRX5 TNC CXCL12 MYOZ3 STEAP3 NHP2 VSIG10L APOC1 ZFP36L2 ARHGEF17 FMNL2 BTBD19 NAB2 ANKZF1 WLS ITGB3 MLLT1 ERRFI1 HSP90AB1 PKDCC TICAM1 ST3GAL2 SMNDC1 NCS1 CHKA ACSL3 ISCA2 RAB26 EFHC1 SLC43A3 SLC16A6 ROPN1L WTIP HDAC11 HOXA5 PRR30 LRRC71 MAP2K7 EPAS1 MAMDC4 IER5L SNX18 PSME2 SOCS3 RYBP ETF1 PHF23 TMEM214 SOCS5 GPATCH4 LRRC45 ALKBH4 DSP TTC7A TSC22D4 SLC30A3 SPATA24 EMILIN1 SUSD3 SLURP1 CIB4 SERTAD4 MEOX1 BTBD16 CEBPA C1orf198 NSMF ANAPC2 IRF2BP1 FAXDC2 DENND3 ACYP2 PPP1R16A ARMC12 MAN1C1 KLRG2 MDFI ASTL ERGIC1 SNAI2 TBC1D2B MDC1 DNAJB1 BNIP3 KIFC2 COQ8B TUBB PDLIM7 CBFA2T2 MGRN1 LSMEM1 ITPKC TREH TPCN1 DPYSL3 IGFBP2 TOR4A ATF6 RAD1 ARID1A FAM219B NEDD8 TIMM44 HSPA12A SIRT7 MAP1S ACTN1 ATP8B3 GLUL RPAP3 FNDC11 UBE2B FGF11 ALG12 PIP5KL1 PHPT1 CDH22 RIN2 GDF5 STXBP3 PSMG3 MGST3 NUDT5 INPP5A EGFR PHETA2 PREB SNX16 DNAJB6 METAP1D FAM53B COL4A1 PPP5C CAMKMT HARS2 ADAD2 TCEA1 CENPX RAB8A MFAP4 PPP1R1B RAET1E NUAK1 JUND TIMM13 IFT88 ABHD10 CDHR4 MAEA SPDYA PAXX CDC25B ZNF517 SUB1 JAK2 PGS1 ELFN2 IRX6 NPC2 RELT RPP25 HHAT HIF3A GGT5 LSM4 SLC43A2 ATG9A MTHFSD SLC35H1 TIMM10 DUSP1 PMP22 COX15 IQGAP3 NME3 FTCD MYO10 UCK2 SETDB2 TMEM203 AGPAT2 RITA1 SLC4A9 WNT7A ATL2 CBLN3 PRKRIP1 SLC25A5 HEMK1 ARFRP1 PRRT1 ATP6V0E2 MYMK SNX29 TICAM2 RAC3 DDX41 ATP6V1E2 NDUFA6 SYT17 TMEM95 SLFN13 PSME4 MAPKAPK3 SFTPB GDF15 POLR2A INCA1 S100A16 DDX56 CIAO1 SCRIB LSM10 IL6 TNFSF9 HOXC4 RAD54B HSPA9 SPTLC1 CCDC85C PFN2 RERG RBM18 CFAP58 MAPK7 GPR153 ACAP3 TEDDM1 KCTD11 AMBP MLPH SYT8 ST3GAL4 SARDH ACOT7 TNNT3 LTB4R N4BP3 HSD17B3 KCNT1 THBS1 PIP5K1C TMEM92 ZCCHC14 EMP2 NCBP3 FZR1 ACTMAP RAB17 TPRN HOXA6 ZBTB1 SLCO4A1 DMPK EML1 HES2 ADGRE2 TFEB COL1A1 C20orf203 GPI CSNK1E S100A6 BRK1 JTB ASCC1 NOXA1 ZBTB4 ARRDC2 SMUG1 DST IRX4 PTPRJ FAM180B NCDN TSLIG3A PYCR3 ZBTB25 ETFB KIF20A CTDSP2 SLC25A11 LSG1 LIF NEUROG1 CCDC188 TNIP1 COL4A2 PPP1R18 NFX1 C11orf86 MIEN1 ABCB6 SFSWAP VEGFA ATOX1 EGLN3 BCL3 SGCA ATOSB FOXL1 KCNK3 RCL1 NFATC1 ITGB5 NR2C2AP DPAGT1 ECM2 ASS1 NDUFA8 EMC9 RAPGEF1 DOHH MCFD2 LRSAM1 MST1R ATE1 DMAC2 PROB1 MOB3B APPL2 FAM163B OMD VAC14 KBTBD11 MKLN1 CHSY1 GEMIN5 MALSU1 SNAPC4 FANCC SLC5A6 PTPRF CDC123 PICK1 BDKRB2 SPRY2 ZNRF1 LIME1 CORO2B PDLIM5 TMEM205 TMBIM6 COASY ELL WDFY2 CAPN5 KCNG3 ATP6V0A1 ASPN CARD6 QSOX2 AHDC1 SRBD1 REXO4 PDLIM4 SESN3 NTMT1 TNFRSF6B TJP3 GIPC1 NSD1 CHST3 RAB11FIP3 MYBPH GALNT7 WNT11 SHMT2 PLA2G15 CSF3 HNRNPK TGFBR2 PIF1 SECTM1 ALYREF AK8 GM2A KRTAP5-6 NDUFS6 COL6A1 PCDHAC1 THEM6 PLEKHO2 STPG4 NR1D1 CYP4F12 IRS1 P2RX1 ALKBH2 E2F2 PREPL TSHZ1 TRIM54 SPAAR NRARP RNF5 PTGR3 EIF2B4 POLE3 COX4I1 WFDC1 CDC6 IER3 ATP6V1G1 C14orf132 NAA40 ESRP2 AP3S2 KRT9 EHMT1 TAS1R3 ACAD10 TMEM222 AJM1 LRCH1 QKI DRC4 TCOF1 RAP2A KRT86 LHX6 ALDH3A2 CRELD2 PRPF38B TNS2 CD82 DYRK3 ST3GAL5 CLMB CCDC12 PC BDKRB1 SPG7 GPR108 GIMAP8 RNF167 CDC42EP3 UVSSA CAPN15 RGS3 GADD45A NPRL2 NEURL1B MKRN2 GRIN1 FBLN2 TGFBR3 TSPAN17 RNF31 TTC24 SPTBN1 OXLD1 CLIC4 RNF24 UNG MGAT5 ATG12 FAT1 CTXN1 NUBP1 TPP2 SLC6A6 SURF4 TCF7L2 ELK4 RNF26 ABCC1 FRMD8 STARD7 UBAC1 NYAP1 EPM2AIP1 ROR2 CEP70 SMC1B STRAP NADK2 ZFP91 WNT9A TMEM256 POLR2J3 RNF217 SLC25A45 SDC2 C12orf75 NCOR2 PTPN4 ABCC4 MEF2A RGP1 KCNN1 DNMT3L ALG2 MESP1 LRRC61 TRNP1 CLIC3 CHIC2 TMEM128 PSCA ROR1 CYP4F3 PCYT1A SH3RF2 KIAA0319L LRFN4 PRKAG2 FOXRED1 SLC45A4 TIFAB ZC3H3 GTF3C4 IQCN ABCA2 VASN SLC25A25 SH2B3 PPP1R9B TNR WDR43 MPV17L2 TSPAN3 LTBP2 LCN12 HOXC5 S100A14 RAET1G HPGD RPUSD3 QNG1 NOL6 CDK18 RASSF7 ATP2A2 MLH1 SIX2 SOCS1 TPD52L1 RFNG FZD1 RPS14 SYNE3 SBSPON ATXN1 MAF MRPL33 LRRC8A AP3S1 ITGAE RREB1 RCE1 ADAMTSL2 CYSTM1 PMAIP1 PLXNA2 CEBPE C9orf50 TIGD3 PKD1 GDI2 THRA DRC10 IGDCC3 ULK3 LRRC17 AUH PPDPF SCAMP5 TCF23 DPYSL5 SMDT1 GRK6 ARHGAP10 RARRES2 CROCC2 HINT1 C8G ADCY7 CRYBG1 EDEM2 PCNT TRAF5 MYO1C GRPEL2 CALM3 TNNI2 GADD45G RPL7A CCDC183 PTGDS GALNT10 SPDL1 CAD LIMD1 RPL12 THG1L PCYT2 NME4 KCNJ12 GLB1L CD40 DEXI IL11 MRI1 EIF2AK3 TIGD6 ADGRF3 HSPA2 ANXA6 SLC2A6 NBEAL2 KLHDC8A GPS1 ISCU NRG2 SMIM24 ARPC5L SLC45A1 GLI1 FOXA3 IRAK2 IRF2BP2 S1PR2 BRIX1 AGXT NDST1 NUMBL CMKLR1 STAU2 PCBP3 TXN SLC2A4RG ZMIZ1 ZNF775 EPCAM KYAT1 LSM11 PIK3R2 AKIRIN2 SPATA6 NR6A1 ESPN TAF1C RASGRP3 TMEM254 NDRG1 PTPA PRKCE KCNH2 B3GNT7 RAB13 NAXE BICD2 MEGF6 KXD1 TRIP10 LRP8 MRPS34 DVL2 FOXN2 ALX4 NCAPH LRRC75A CRK CDX1 TRIM14 NIPAL4 LSP1 ICOSLG PGLS FEM1B ADGRF1 ZBTB16 NDOR1 OLFML2A KIAA2013 ZNF621 SIL1 S100A9 ARID2 CXCR4 AKT1 TWIST2 RETREG2 CLCNKA SART3 AP4E1 SPOCK1 SOHLH1 TRIB1 NANOS1 CEBPG MAFA SCPEP1 BRPF1 MRPL41 PCDHAC2 ANKRD11 FOXH1 NUP188 CLPTM1 EML4 ATP13A2 MRPL23 CARD19 COX7A2L LTB4R2 RALGDS GSE1 HMBS PLAC9 PPM1L FIP1L1 DELE1 COLGALT1

Column: 41467_2024_46524_MOESM16_ESM.xlsx-Fig_4-Unnamed_2
Genes (29): KLF12 ZNF532 RXRA SOX9 SOX15 ETS1 HBP1 KLF8 YBX3 KDM5C MAZ YBX1 FOXN3 ELF1 HMGA1 NR2C2 SP2 NR1H2 TCF4 ZNF195 FOXP4 GTF3A ZNF143 ZNF594 EBF1 XBP1 TFAP2A FOXM1 HES1

Column: 41467_2024_46524_MOESM16_ESM.xlsx-Fig_4-Unnamed_40
Genes (96): ZNF274 SREBF1 ETS1 ZNF680 ZSCAN5B HES6 NFYB STAT2 ZNF554 THRA MECOM KLF13 ZNF362 PRDM4 ZNF91 SOX18 FUBP1 ZNF300 E2F4 ZNF544 NKX2-5 SP2 KLF8 CEBPD ETV4 ZNF324 ETV1 RARA HINFP NFYA KLF11 FOXN2 TFDP1 PAX8 ZNF623 FOXN3 ZNF383 GLI1 OSR2 USF2 FOXJ2 MAFB ZNF528 ZSCAN21 ZSCAN22 GABPA ZNF675 SOX2 FOXO4 IRF9 ELK4 ZNF235 KLF6 HES1 IRF1 ZNF148 SP3 ZBTB42 FOXJ3 MAZ ZNF845 FOXO1 FOXP4 ZNF410 NR3C1 ZNF513 NR0B1 FOXO3 ZNF467 BPTF ETV2 PLAG1 GLI2 ZNF519 ZBTB21 ESRRA TBX19 ZNF263 SOX9 ZNF143 SREBF2 TFAP2C ZNF493 ELK3 ZFY ELF1 CEBPZ ZNF358 E2F3 EHF ZNF142 KLF12 FOXD4L4 SOX4 ZNF778 ZNF628

Column: 41467_2024_46524_MOESM16_ESM.xlsx-Fig_4-Unnamed_44
Genes (1387): GLI2 RREB1 SPDEF AKAP8L ZSCAN18 ZFP3 SMAD1 SIX4 TIGD2 BHLHA15 RUNX3 BHLHE22 ZNF84 RARA GBX2 SIM1 VDR ZNF543 ZNF205 HES2 ZNF785 ZNF154 GTF2IRD2B MAFB KLF13 ZNF548 SNAPC2 FOSL1 FOXM1 ZNF365 HINFP GLI4 HNF1A DMRT2 HLX DBX2 MYBL1 ETV4 KLF5 ZNF215 ZKSCAN3 ZBTB7A ZNF30 ZNF474 FOXN3 SIM2 ZBTB16 HOXD3 FOXA1 GATA3 PCGF2 ZNF770 ZNF584 ZNF2 GTF3A SOX17 DBP ZNF547 ZNF219 ZNF628 ZNF674 SP5 HES5 ZNF696 ZNF630 ZNF28 TBX4 ZBED1 ZNF763 NPAS3 ZNF841 PITX1 HSF4 CEBPA HIC1 FOXP3 TFAP2B ZNF233 ZBTB34 EBF4 ZNF700 HOXC4 ZNF397 CPEB1 ZNF512 TLX1 NR1I3 ZNF572 ZNF615 TP63 SMAD5 INSM1 ZNF610 ZNF276 FOXD4 SP7 ZBED4 HIF3A HOXA2 ZNF471 HOXD11 ZFP1 ZBTB33 ZNF280C STAT2 RHOXF1 SMAD4 SATB2 ZNF814 PURA EBF1 CUX2 L3MBTL3 ZFP92 THAP4 ZNF418 ZSCAN29 NR4A1 SOX9 ARID2 ZNF519 ZNF526 SAFB2 ZNF439 DZIP1 CLOCK ZNF132 TBX3 ZNF358 ZNF33A FOXP2 BARX1 LCOR RORA ZNF800 ZNF263 MECP2 ZNF571 FOXP4 RBCK1 MXD3 ZNF214 ARID3B ZSCAN23 NFATC1 ZNF311 ZNF606 ZNF766 ZNF684 EN1 TLX2 ZFP2 ZNF264 KLF6 NFYC TCFL5 ZBTB26 DR1 ZNF664 TCF7L2 NR1D1 ZNF140 HOXB6 ZNF165 ZNF35 FOXK2 ZNF534 ZNF707 ZSCAN20 TCF15 SP3 PHF1 MIXL1 ZNF598 CSRNP2 ZNF182 ZNF160 ZNF488 ZNF449 SATB1 ZNF582 EOMES HOXB9 HAND2 RAG1 MSC FOXP1 ZNF19 ELK4 TIGD6 ZNF98 ZNF672 ETV3L HSFX2 CAMTA1 ZNF253 ZNF367 ZNF44 ZFTA RFX7 FOXI3 ZNF765 PAX3 ZNF404 NR5A2 ZNF239 SREBF1 SNAI1 ZNF575 IRX2 IRX1 PA2G4 ZNF121 ZNF605 ZBTB3 ZNF254 ZFP62 ZBTB2 ZNF490 ZNF354A OVOL1 GLIS2 FOXF1 HIC2 NR5A1 SOX11 ZNF141 ZNF618 GFI1B TFEB ZNF236 PRDM16 ELF2 SOX30 ZC3H8 ZBTB11 ZNF460 ZNF454 ZNF844 ZNF430 WIZ PITX2 XBP1 ZNF587 RLF YBX2 NHLH2 RFX3 ZNF234 ZNF420 ZNF517 ZNF410 ELK1 HMBOX1 ATF1 MNT ZNF732 ELF1 ZFP28 ZNF652 MNX1 TMF1 ZKSCAN4 ZNF558 ZNF607 ZNF37A ZNF34 ZNF229 RXRG ZNF462 ZKSCAN5 ZNF787 ZNF91 ZBED11 POU2AF1 PIN1 NFE2L1 ZNF777 TEAD1 ZNF14 HOXA5 ISL2 PATZ1 AHCTF1 ZNF567 THAP5 ZHX2 ZNF623 FOXN1 ZNF518A ZSCAN1 MYBL2 ZBTB44 IRX4 PBX4 ZNF174 DMRT3 RBAK CEBPB PREB KIN TEAD2 ZNF546 BNC2 PCGF6 ZNF350 ZNF470 HMGN3 ZNF771 SP140 ATF3 NR4A2 SPIB PPARD ZNF429 GATA5 EBF2 MAFF ZBTB1 ZNF594 PLAG1 NR2F2 TCF21 CREB5 NPAS2 ZNF782 ZNF362 ZFP91 RFX5 GATA1 ZNF200 DLX2 ZGLP1 IKZF4 ZSCAN4 ZBTB46 ZNF75A KLF16 OSR1 HHEX TRAFD1 TBX6 WT1 TSC22D1 SIX3 EHF ZBTB40 ZNF718 HES7 CXXC5 ZNF507 ZNF213 ZNF8 NFKB2 BAZ2A ZBTB9 ZNF831 STAT5A ZFAT CASZ1 FOXN2 ZNF202 ZBTB43 ZMAT4 HDX VENTX FOXD4L1 ZNF764 TBPL1 ZFHX4 MESP1 ZNF653 LYL1 TAL2 PRRX2 TFDP2 STAT6 ZNF579 JUND ARID3C ZNF197 ZBTB42 ZNF320 ATOH8 AKNA ZNF668 KCNIP3 CREB3L1 TBX21 FOXA3 ZSCAN5B ESRRA ZNF740 POU5F1B ZBED2 BATF3 NFE2L3 TERF2 PAX2 ZNF335 MEF2D ZNF688 ZBED5 MEIS3 SMYD3 MLXIPL ARID5A SON MTF2 ZNF333 TBX2 ZNF133 THAP8 NFYA RARG ZNF823 TCF7L1 ZFP14 ZNF501 ZNF804A ZSCAN21 ZNF195 HSF1 ZBTB37 ZNF74 ZNF100 ANKZF1 ZNF552 SNAI3 ZNF737 ZNF280B IRF2 FOXQ1 REL ZNF48 PPARG ZNF487 ZNF774 IRF8 FLYWCH1 FOXI1 HEY2 ZXDC IKZF5 ZNF697 ZNF486 NRF1 ZFP82 ZNF33B ZNF184 ZNF496 PHF21A ZNF92 ZBTB17 ETS1 ZNF425 TSHZ1 ZNF396 ZNF157 TFCP2L1 ZNF646 LCORL NR2C2 TET3 HES1 ZNF284 ZNF248 ZNF649 ZNF391 SP4 ZNF658 ZNF570 FOS SNAPC4 ZNF175 BACH1 ZNF561 HOXD1 CREM ZNF717 PROX1 HMG20A SKIL KLF8 ZBTB38 NR2C1 SCML4 ZNF385B FOXO1 ZNF3 AEBP1 GSC ZNF419 MYC MEIS1 USF1 HOXD8 MSX1 SAFB ZNF843 ZNF300 KLF2 ZNF527 GLI1 HIVEP1 ZNF644 GRHL3 BCL11B SALL4 THAP9 SOX13 ZNF846 FOSL2 ZKSCAN2 FOXJ1 ZFHX3 ZNF384 SP140L ZNF25 ZNF45 ZNF780B ZNF211 PRDM10 NFIC CREB1 ZNF620 ZNF621 ZNF224 TAL1 ZNF433 CTCFL CC2D1A ZFP41 ZUP1 ZNF383 ZNF274 SREBF2 PRMT3 ZNF790 ZNF835 ZNF536 ZNF860 MESP2 PAX1 ZNF845 ZNF629 KCMF1 PRDM5 ZNF709 ZNF609 FOXL1 GRHL1 ZNF189 ZNF217 IKZF1 HOXA3 ASH1L ZNF683 TFDP3 INSM2 ZNF695 MITF TBX18 ZNF704 DLX3 GPBP1 ZNF595 ZNF268 ZNF550 DPF1 ZNF600 VAX2 GFI1 ZNF554 HIVEP3 HBP1 ZNF212 DDIT3 GTF2I NKRF JRKL KLF3 ZNF551 ZNF346 ALX3 THAP7 SALL1 GLYR1 PLAGL1 PROX2 ZNF266 ZNF641 ZNF423 EGR2 POU4F1 CUX1 E2F4 ZNF516 ZNF713 MYB MEF2A ZNF146 RELB ATF7 E2F2 ZNF345 YY2 PITX3 BPTF ZNF135 ZNF773 ZEB1 VSX2 ZNF136 ZNF555 MYSM1 ZNF749 SOX21 ZNF177 NAIF1 NR3C1 ZNF711 HOXA7 ADNP SOX6 DACH2 NFATC4 NFE2L2 MEF2B ZNF114 ZBTB6 ZNF292 ZBTB7C TOPORS ZNF883 THAP3 SP100 SALL3 ZNF24 ZNF484 ZFPM2 HOXA9 ESRRG ZBTB8B ZBTB7B ZNF69 FOXK1 ARNT2 TBP ZNF586 ZBTB25 HOXB8 TFAP4 DPF3 TRPS1 ZIC4 POU3F1 ZNF438 ZNF768 HOXC6 ZNF467 CHCHD3 ZNF343 ARX RUNX2 ZNF23 PRDM2 ZNF273 GLIS1 EGR1 ZFP90 POU4F3 XPA ZNF578 GATA2 SOX15 IRX6 REPIN1 ZNF443 ZNF446 ASCL4 ZNF491 RORC ZNF557 SPEN EGR3 JAZF1 DRAP1 MXI1 ZNF428 ZNF564 FOXD4L6 KLF17 ZNF354B PBX1 ZNF529 THAP6 BNC1 ZNF417 AR ZNF654 KLF15 ZNF444 EEA1 HOXA4 SP1 ZNF705A GTF2IRD1 ZNF257 ONECUT2 SP6 IRX3 ZNF230 EN2 ZNF250 HOXD9 ZNF677 ZNF789 LTF SETDB2 ZNF329 BHLHE41 ZNF502 ZNF569 ZNF485 ZNF442 ZNF639 ETV7 FOXO3 TFDP1 HOXC12 HOXC10 ATF2 TWIST1 ZNF134 ZNF10 HOXB4 BARX2 ZNF107 DLX5 ZNF324B HESX1 GTF2B SLC2A4RG CENPB ZNF821 TBX15 TFE3 ZNF225 ZNF583 LHX8 ZNF589 ZNF727 TTF1 ASCL2 CCDC17 NFATC3 REXO4 DOT1L ZNF207 ZNF22 PRRX1 ZNF532 LHX6 ZNF445 STAT3 ZNF283 ZNF596 ZHX3 SNAPC5 ZNF341 ZNF7 ZBTB20 E2F3 KLF7 NCOA3 TCF3 ZNF414 ZNF624 PRDM15 POU5F1 BMAL2 ETV5 GMEB1 EBF3 MZF1 ZSCAN2 ZNF524 E2F5 EPAS1 ZNF676 HES6 POU6F1 BCL11A ZNF79 NFIL3 ZNF80 ZNF772 ZNF746 TRERF1 NR2F1 POGK CDC5L ZNF76 ZNF155 NFATC2 DMRTA2 GLIS3 TFEC ZNF660 ZNF70 CENPA PKNOX1 THAP10 TBX19 ZNF747 TBX22 ZNF792 SNAI2 DMTF1 IRF1 SOX2 EMX1 IKZF2 ZNF148 JRK THYN1 IRF6 ZNF566 ZBTB41 MXD4 ZNF317 CIC VEZF1 ZNF441 ZHX1 ZNF648 CREBZF HOXD10 ZNF20 PBX2 ZNF451 KLF11 ZBTB22 ZNF703 HMG20B NFX1 OLIG1 ZNF670 ZNF497 FBXL19 HMGA1 ZNF208 CEBPZ ZBTB24 HES4 ZNF836 ZIC1 HOXC8 ZNF528 ETV1 CEBPG GABPA ZNF613 ZFP64 ZNF85 ZNF784 ZSCAN22 MXD1 GATAD2B ZNF324 ZBTB10 BCL6B ZNF681 ZNF331 DLX6 ZNF280D ZBTB45 ZNF83 ZNF337 ZNF682 ETV3 TIGD7 CSRNP1 HOXA1 PPARA ZBED3 SRF ZIK1 SCRT1 MKX KDM2B PRR12 ZNF721 BMAL1 RUNX1 ZNF608 ZNF540 ZFPM1 ZNF93 ZNF714 ZNF385D ZNF813 ZNF780A MYCN ASCL1 ZNF665 SETBP1 GCM1 CTCF ZNF17 MEIS2 ZNF77 USF2 ZNF829 TERF1 NCOA2 PRDM12 ZNF142 FOXJ3 ZNF287 JUN NCOA1 PBX3 FOXJ2 SMAD3 FOXE1 SOHLH2 L3MBTL4 ZNF530 ZNF382 CEBPD ZNF778 DACH1 OSR2 NPAS4 HOXA10 ZNF556 ZNF580 ZNF585B ZNF510 ELF5 ZNF101 MAFG CEBPE STAT4 ZNF880 ATMIN SP110 TCF20 TSHZ2 HOXC5 TGIF2 KLF12 TSHZ3 TFAP2A TFAP2E ZNF692 TP73 KDM5B FOXL2 ZNF706 BATF2 ARID5B ZNF468 ZFP30 TCF7 E2F1 PKNOX2 ZNF521 CXXC1 GATA6 HOXB3 ZNF319 FOXI2 HIF1A ZNF518B ZNF791 PRDM1 ZNF277 LBX2 HOXB2 MEOX1 NFIA MEOX2 LEF1 IRF9 THRA ZNF776 IRF7 HOMEZ RFX1 ZNF655 ZNF775 ZNF469 TEAD3 FOXS1 GTF2IRD2 ZNF492 GRHL2 PAX8 THAP1 NRL RORB BAZ2B ATF6 MAX SOX7 TWIST2 ZNF221 NFIB ZNF354C LHX2 PAX5 NR1I2 AHDC1 NPAS1 POU2F3 FOXH1 ELK3 ZNF514 ZBTB47 ZNF296 ZNF592 SETDB1 ZNF394 ZNF625 ZNF180 NFKB1 ZNF671 CXXC4 ZBTB12 THAP11 ZNF581 E2F6 ESRRB CREB3L2 ZNF793 MBD6 POU3F2 ZNF611 ZNF513 GATA4 DNTTIP1 HOXC13 YBX1 ZNF708 ZNF90 ETV6 ZBTB35 POU2F1 ZNF408 ZNF568 ZNF436 CENPT ERF ZNF483 EGR4 KLF1 ZNF431 OVOL2 ZKSCAN1 EMX2 ZNF667 ZFP37 ZNF500 ZSCAN16 ZNF710 ERG ZNF275 VSX1 AEBP2 ZNF687 HEY1 FOXO4 SMAD9 E2F8 FOXE3 ZBTB8A ZNF415 MBD3 REST ALX1 NFYB NFAT5 BATF ZNF493 PLAGL2 ZBTB4 E2F7 MYPOP ZFX YY1 LMX1A ZNF366 FOXC2 CREB3L4 ZNF875 FOXN4 HOXD13 HLF ZNF318 ZNF18 ZNF541 ZNF827 ZNF574 ZBTB49 CSRNP3 TET2 PRDM8 GPBP1L1 THRB RARB ZNF416 KLF14 HOXC11 TCF12 CREB3L3 SHOX2 BHLHE40 ZNF626 ZNF830 ZNF562 ZNF616 PURG TIGD3 LIN54 ETS2 THAP2 CREBL2 BCL6 ZXDB ZNF251 DLX4 MGA HMX1 NFXL1 ZNF689 NR1H3 ZNF281 AKAP8 PAX6 TBX5 ZBTB32 ZNF837 SIX1 NR2F6 MBNL2 NFE2 ZNF398 ZNF544 ZNF563 NME2 HOXA13 SOX5 HOXB5 FOXC1 ZNF302 HMGA2 ZNF585A POU2F2 ZNF181 HNF4G ZNF701 CBX2 ARNT NR4A3 GLI3 ZNF678 ATF6B ZNF395 ZNF232 ZNF512B ZNF691 ZBTB48 KLF9 SOX4 ZNF32 ZBTB5 SP2 ZNF304 ZNF597 ZNF260 MYNN HOXA11 MLXIP SALL2 ATOH7 PRDM4 KLF10 ZNF662 MAZ ZNF480 ZGPAT HOXB7 PGR PHF20 ZBTB39 IRX5 TFAP2C NR6A1 PAX7 JDP2 MSX2 ZNF117 MAFK HIVEP2 ATF5 ZNF235 SOX12 NR1D2 ZNF282 SRCAP GZF1 SPI1 ALX4 ZNF675 GMEB2 IRF5 MAF ZNF222 PLSCR1 ZIC2 TP53 ATF4 CDX1 NHLH1 ZNF99 ZNF385A ARID3A ZNF138 PURB ZNF853 ELF3 ZNF26 ZNF71 HEYL SKI LMX1B ZNF559 MBD2 OTX1 NR3C2 PHF19 ZNF41 ZNF286A ELF4 DLX1 IRF4 ZNF440 ZNF786 ST18 IKZF3 ZNF461 MECOM RFX6 MLX RXRB ZNF81 BACH2 JUNB ZNF878 NANOG ZNF407 AHRR RBPJ FOSB SGSM2 ZNF750 ZNF808 BBX HOXA6 SIX2 RFX2 ZNF577 ZNF426 TIGD5 ETV2 ZNF619 ZMAT1 PAX9 ZNF805 MTF1 MYT1 ZNF57 BRF2 ZIM2 NFIX ZZZ3 HOXD4 IRF3 ADNP2 NACC2 ZXDA LHX4 DNMT1 ZNF506 ZSCAN12 NEUROG2 HSF5 ZNF699 ZNF223 PEG3 SOX8 SOX10 TFCP2 ZNF285 ZNF347 GATAD2A AHR RFX8 MBD1 UBP1 KLF4 FLI1 ZNF124 ISL1 ZNF599 HSF2 CREB3 MBD4 ZNF680 ESR1 ZNF799 TET1 ZNF227 HOXC9 DMBX1 ZNF75D ZNF549 SCMH1 MEF2C CAMTA2 TBX1 ZNF12 SOX18 ZNF256 ZEB2 TIGD1 NR2E3 RXRA DMRTA1 ZNF43 ZNF573 ZNF169 TIGD4 PRDM6 DEAF1 ZNF761 ZNF879 ZNF326 ZNF267 ZNF614 ZNF503 FOXD3 ZNF334 ZNF473 ZNF669 ZNF16 ZNF525 HOXB13 ZNF143 E4F1 TEF ZNF226 ZNF565 ZNF576 FOXD2 TCF4 TEAD4 ZNF511 ZSCAN5A STAT5B ZNF627 RELA SIX5 FOXF2 ZNF432 KDM2A ESR2 CGGBP1 FIZ1 ZFP57 TGIF1 NR1H2 FOXD1 STAT1

Column: 41467_2024_46524_MOESM16_ESM.xlsx-Supplementary_Fig_4-Unnamed_1; 41467_2024_46524_MOESM16_ESM.xlsx-Supplementary_Fig_4-Unnamed_5
Genes (98): SOX18 PRDM10 THAP1 POU3F3 NFYB SREBF2 ZSCAN21 ZBTB35 CTCF ZNF460 USF2 THAP4 ZNF780A CEBPZ SMAD3 ZNF91 ZNF274 SP3 ZNF623 ETV2 MGA TFAP2C THAP3 THAP8 SOX2 RXRB ZNF208 FOXN2 ZNF281 NR0B1 IRF9 ZNF140 ZNF629 SREBF1 ZNF513 ZNF324 NFYA ETS1 KLF6 RFX5 GLI1 RFX2 MAZ RFX3 ZNF154 FOXO3 ZNF431 ZNF235 THAP9 ZSCAN22 FOXJ2 FOXD4L4 PLAG1 TP53 THAP10 MAFK HIC2 TBX19 ZKSCAN3 NKX2-5 THRB ZNF554 RARA ZNF579 E2F3 FOXJ3 THAP5 ZNF778 ZNF837 MAFF TEAD3 ZNF329 ESRRA EHF FOXO1 MECOM ZNF544 SOX4 THAP2 ZNF519 BPTF THAP6 ZBTB11 ZNF263 ZNF621 ZNF358 PAX8 E2F4 TP73 OSR2 SMAD7 ETV4 ZNF142 ZSCAN5B IRF1 FOXN3 ZNF628 ELK4

Column: 41467_2024_46524_MOESM16_ESM.xlsx-Supplementary_Fig_4-Unnamed_16
Genes (903): PLAGL1 ZNF85 RARB USF2 GATAD2B ZNF57 ZNF771 REL FOXC1 ZNF444 ZFP90 HOXA4 ZNF614 ZNF548 ZSCAN5B ZBTB33 CLOCK GATA3 BMAL2 DLX3 ZNF805 ZNF557 ZNF776 NFKB2 ZNF620 DLX5 HOXC13 THAP2 ZNF497 TEAD2 CDC5L ZSCAN31 ENO1 ZNF592 ZNF83 SNAI2 ZNF263 FOXP3 YBX3 CTCF ZBTB35 PRRX1 JARID2 HES7 ZBTB38 NR4A2 SNAI1 GATA2 MGA NFIL3 PAX8 FOSB IRF3 TBX15 ZNF335 ZNF749 ZSCAN22 ZNF789 ZNF766 ZSCAN5A PPARG ZNF429 ATF3 ZNF114 ZNF189 ELF2 HOXA1 FOXC2 ZNF764 MEIS3 ZNF611 ZNF16 ZNF605 ZBTB22 TEAD1 ZNF407 POU3F3 ELF1 ZNF709 ZNF780B ZNF768 SIX4 USF1 ZNF587 MLXIP MAFF ZNF510 TGIF1 ARNT STAT6 BATF2 TWIST1 TFCP2L1 ZNF45 FOS THAP10 ZBTB20 LHX3 SP2 NR2C2 ZNF2 ZNF589 STAT5B BRCA1 THRB ZSCAN16 NR1D1 PRRX2 THRA ZNF107 ZNF223 ZNF726 ZNF195 ETV6 ZSCAN29 ZNF329 KLF12 ZFP91 ZNF525 CEBPA ZNF710 ZNF517 ZNF33B IRF7 ZNF629 ZNF417 TCF12 MECOM ZXDB FOXF2 ALX4 ARID4B ZNF547 ZNF527 ZNF48 MEIS2 ZSCAN12 ZNF275 HIVEP2 ASCL3 ZNF410 PRDM1 FOXO1 NR2F6 PLAG1 ZNF17 ZNF23 NFYA OVOL3 FOXD1 ZSCAN25 ARID3A DLX1 ZNF564 CREB3 ZNF678 ZNF668 ZNF530 BCL11A E2F2 NRF1 ZNF565 PLAGL2 JDP2 ZNF524 ZSCAN30 ARID5A MSC ZNF136 FOXO4 KLF8 ZNF674 MESP1 THAP5 ZNF680 ZNF222 ZNF20 ZNF669 HNF1A ZBED4 ZNF432 ZNF22 MEF2D LHX1 ZNF234 FOXP4 ZNF224 SRF HOXC5 HMGXB3 ZNF717 ZNF616 CIC ZNF70 ZNF180 ZNF383 ZNF44 POU5F2 MXI1 ZNF26 SCX VDR NFATC3 HEY1 ZNF233 ZNF181 ZNF780A ZNF391 ZNF112 PBX1 KLF2 ZNF248 ZNF214 ZNF787 ZNF404 ZNF354C NKX2-8 NFATC2 CREM UBP1 ELK4 BATF3 ZNF398 ZNF142 ZGLP1 HOXC4 ZNF648 HOXA2 OSR2 ZNF814 FOXO6 HIF3A ZNF513 ZBTB7A ZNF713 SOX7 HOXA10 ATF2 HIVEP1 TADA2B AHR SOX9 ZNF507 ZNF646 ZNF875 THAP6 THAP11 ARID3B ZBTB6 LHX4 ZNF691 RXRA ZBTB49 HLF ZNF30 FUBP1 CEBPB ZNF546 ZNF599 MYC ZNF154 MYBL1 SMARCC2 RELA YY2 HIC2 MEF2A SATB2 KLF16 RLF ZNF836 ZNF283 PRDM10 ZNF653 SNAPC4 ZNF561 KLF4 TCF7 NFE2L3 HEYL ZBTB7B NR3C1 GLIS2 TP53 GABPA MSX1 ZNF846 ZNF443 PPARA NFE2L2 MTA1 MITF MXD4 HLTF ZNF613 ZNF284 ZNF333 MAFA CREBL2 ZNF841 ZNF287 ZNF250 TBX19 TEAD3 ZNF774 ZNF266 E2F8 IRF2 ZNF697 ZNF483 ZNF552 NFIA HINFP ZBTB7C MZF1 ZNF641 ZNF236 ZNF606 MECP2 ZBTB34 TFDP1 HESX1 SMAD6 MEF2B ZSCAN21 TP73 POU5F1B THAP9 ZNF570 ZNF281 RXRB FOXJ3 ZNF526 HES6 ZNF573 ZNF10 TSHZ2 ZNF621 ZNF551 PRDM4 TGIF2 ATF5 TFAP4 ZNF133 NR6A1 ZNF79 TADA2A CREB1 MEOX1 ZNF579 PURA ZNF746 ZNF354A ZNF101 ARID2 RARA ZNF623 ZNF362 ZNF569 CEBPZ PAX9 FOSL1 ZNF778 ZBTB26 E2F5 ZNF213 IRX5 ZBTB24 KDM5C SP1 BPTF ZEB1 FOXD2 ZNF300 THAP3 NCOR1 ZNF165 ZNF311 ZNF672 ZBTB45 KLF3 NR2C1 LMX1B GLI2 GATAD1 JUNB TCF3 DLX4 TSHZ1 MEIS1 CEBPD ZBED1 ZNF430 E2F1 ZNF19 ZKSCAN5 SMAD5 SMAD1 ZNF816 PHOX2A ZNF468 ZNF74 NR1D2 ZNF791 ZNF480 TFAP2C ZNF92 ZNF655 MAFK ZNF155 ZNF692 ZFP37 ZNF696 ZNF528 TFAP2E ZFP1 ARID4A ERF OSR1 SOX10 ELK1 ZNF761 ZNF267 ZNF585B ZNF431 ZBTB39 PITX1 MAFB SREBF2 ZNF607 ZNF197 TBX18 HSFX1 BMAL1 HOXA5 PATZ1 TBP ZNF532 ZBTB1 ELK3 ZNF230 ZNF775 ATF6 ZNF502 ZNF77 NFATC4 ATF4 HOXA7 HOPX KLF17 ETV3 GTF3A HOXB9 GRHL3 ZNF341 FOXL1 ZNF575 ZNF714 NFIB FOXM1 GMEB2 ZNF660 ZNF32 IRX2 ZNF143 FOXN3 ZNF268 EGR1 ZBTB42 ZKSCAN3 ZNF200 BACH1 PKNOX2 ZNF658 RBAK ZNF175 HOXC9 ZNF624 DDIT3 DLX2 NR2F1 ZFY CUX1 ZNF628 ZNF117 ARID5B TEAD4 MXD1 NR3C2 MNT ZSCAN32 MAZ BCL6 ZXDA ZBTB41 RFX2 OTX1 ZNF148 ZNF235 ZNF182 SIX1 DNAJC2 KDM5A RCOR1 SOX18 ZSCAN9 FOXN2 IRF5 PRDM15 ZNF441 FOXD4L4 ZNF649 KLF15 IRF9 STAT2 TFCP2 ZNF627 ZNF324B NR1H3 BBX ID1 ZBTB16 ZNF225 ATOH7 ZNF397 RBPJ ZNF506 ZBTB18 BHLHE41 MYBL2 EHF ZNF282 YY1 ETV4 ZNF24 SOX13 ZNF436 ETS2 ZNF25 THAP8 KLF11 TBX6 ZXDC ZNF41 ZBTB11 SREBF1 JUND ZNF500 SOX5 ZNF3 ZNF596 STAT5A ATF7 ZNF493 ZNF100 ZBED3 ZNF763 TCF7L2 ZNF174 MXD3 ZNF615 TEF HOXA9 ZNF408 HES1 ZNF699 POU5F1 SMAD3 ZNF91 KLF6 ALX3 SMARCE1 ZNF554 ZNF740 JUN REST SMAD4 ZKSCAN8 ZEB2 RCOR2 BHLHE40 HOXC6 ZSCAN23 FOXJ2 KLF13 SOX2 DMC1 ZNF718 GRHL1 NRL ZNF860 FOXO3 SOX4 ZNF221 ZNF467 MYNN YBX1 NFE2 SOX15 HSF1 ZKSCAN7 ZNF286A ZNF251 GLI3 ATF1 TFAP2A SP4 ZNF350 HBP1 ZNF675 ZNF208 ZSCAN2 ZNF544 SMARCC1 ZNF583 ZNF93 ZNF302 THAP4 ZNF549 DMTF1 FOXK1 ZNF501 HOXC11 ZSCAN20 E2F3 ZNF425 ZNF8 ZNF304 NFKB1 TCF7L1 ZNF384 GZF1 DNAJC1 MAF ZNF540 ZNF358 NFIX ZNF732 TBX3 SP5 RORC ZNF337 CENPB ZBTB40 ZNF66 ZNF317 ZBTB21 TCFL5 ZNF134 NR4A1 ZNF559 SIX2 SHOX2 MSX2 RUNX1 CREB5 ZNF581 KLF7 ZKSCAN2 EPAS1 KDM5B BACH2 LEF1 ZNF700 RFX1 TFEB TWIST2 DLX6 ZNF124 ZBTB47 NR2F2 ZIC5 ZNF75A ZNF219 RHOXF2 ZNF555 MIER3 KLF5 ZNF684 ZNF550 ZNF808 NR1H2 PBX2 E2F6 RELB ZNF205 HEY2 CREB3L2 ZNF765 FOXP1 ZNF160 ZNF670 ZNF519 NR5A2 ZNF708 ZNF785 FIZ1 RUNX2 STAT4 EBF1 ARID1A HOXA3 MNX1 HOMEZ CBFB FOXF1 LBX2 ISL1 ZNF782 ELF3 RFX3 ETV1 HIC1 ZNF446 SMAD2 ZNF322 RCOR3 ZNF792 NFYC ZNF567 ZNF84 ZNF652 ZNF449 ZFX ZBTB43 HOXC10 ZNF276 RHOXF2B ZNF211 ZNF177 PRDM6 ZNF81 ZNF256 CREBZF MAFG RFX5 CREB3L1 ZBTB4 NR1I3 HOXC8 MYB ESRRA IRF1 SMAD9 ZNF721 ZNF594 ZNF226 SEBOX PAX6 ZBTB12 MTF1 TCF4 ZNF543 CXXC1 ZNF823 PRDM2 AR ZNF837 ZNF18 RARG TBX22 ZFHX3 ETV5 NPAS1 ZNF460 PKNOX1 ZBTB37 ZNF319 ZNF514 ZNF146 MIER2 MBD2 HIF1A ZNF799 IRX3 ZNF490 LHX6 GLI4 FOSL2 HES2 ZNF891 ZNF37A ZNF639 HMG20B HMBOX1 ZNF689 ZNF484 NKX3-1 XBP1 ZNF485 ZNF260 RREB1 ZNF571 STAT3 ZNF577 ARID1B HOXA6 ZNF786 ZNF600 ZNF597 ZNF140 ZNF563 HSF4 ZNF562 ZFP62 ZNF184 E2F4 ZNF396 TP63 ETV2 ZNF419 NR0B1 ZBTB48 ZNF707 ZNF671 ZNF529 ZNF7 NFYB ZNF354B ZNF71 ZFP41 SP3 ZNF169 POU2F1 GLI1 ZNF28 KLF9 HSF2 ZNF772 HLX ZNF343 ZNF273 ZNF574 SMAD7 TAL2 PBX3 FOXH1 ZNF394 ZNF254 ZNF76 MLX HES4 ZNF264 ZNF416 NKX2-5 NFAT5 ZNF584 ZNF784 ZNF845 THAP1 MAX ZNF292 ZNF440 ZFP64 NPAS2 ZNF227 HMGA2 ZNF316 NFE2L1 ZNF33A NCOR2 ZNF232 ZNF445 E4F1 PPARD ELF4 E2F7 PROX2 THAP7 ZNF420 ZBTB14 ZNF253 RORA HMGA1 POU6F1 GLIS1 DBP IKZF5 POU2F2 GATAD2A ZNF121 ZNF595 ZIC2 MIER1 ZNF664 ZFAT ZNF274 ZNF324 ZBTB17 ETS1 IRF6 CEBPG ZNF586 FOXA1 ZNF461 STAT1 ZNF619 ZNF132 ZFHX2 SATB1 ZNF773 PRDM5 TFE3

Column: 41467_2024_46524_MOESM16_ESM.xlsx-Supplementary_Fig_4-Unnamed_45
Genes (72): TP63 SOX18 SOX15 ZNF691 ZNF485 POU3F3 POU2F2 NR2C2 ZNF24 POU2F1 PLAGL1 HOXA2 ZNF396 ZNF300 NFIX JUN HOXC8 LMX1B PKNOX2 SMARCC1 ZNF311 ZNF561 MNX1 SIX2 PRRX1 FOSB MECP2 TGIF2 ZGLP1 TP73 MAZ FOXM1 FOSL1 JUND GATA2 PBX1 ZNF581 TWIST1 ZNF284 KLF6 FOSL2 ZNF316 BACH2 SP3 MECOM FOS RXRA ZSCAN30 BACH1 ZNF333 JUNB ZNF92 ZNF274 SIX4 ZNF623 EBF1 TGIF1 USF2 ZNF41 YBX3 E2F7 ZNF121 YBX1 ETS1 TADA2A ZNF670 HOXA5 ZNF148 CENPB ZNF583 ZFHX3 HOPX
